Source: Rummagene, which extracts columns of genes from supplementary tables. Genes are given as human symbols even where the study used another organism, and not in the table's order.

Genes (22): APOA2, ANK1, ACAP1, SLC4A1, HBD, VWF, CDV3, ORM1, CAPNS1, HBA1, PDIA5, CD151, A2M, CYBC1, APOA1, PRDX2, APOE, STMN1, EFEMP1, C4BPA, HBB, CRYZ
Column: BLOODA_ADV-2023-012018-mmc1.pdf-3-CA1

Genes (16): GYG1, APOH, CISD2, PRG2, HPX, TF, SEMA4D, SLC4A1, ITIH2, HP, APOA2, DCTN4, SERPINA1, FN1, S100A8, S100A9
Column: BLOODA_ADV-2023-012018-mmc1.pdf-4-TPST2

Genes (35): ORM1, CA1, APOA1, ANK1, SNAP23, SERPINA1, SLC4A1, HBD, SLC2A1, HP, APOA2, APOE, HBA1, EPB41, A2M, S100A8, PRDX2, SPTA1, ALB, HBB, TF, APOA4, STMN1, C4BPA, TPST2, CFB, CRYZ, S100A9, HPX, VWF, EFEMP1, NQO2, PDIA5, EPB42, MINK1
Column: BLOODA_ADV-2023-012018-mmc1.pdf-5-66

Genes (6): CDV3, CYBC1, DNM3, COPG2, TAOK2, C1orf116
Column: BLOODA_ADV-2023-012018-mmc1.pdf-6-CUL5

Genes (1845): CASS4, LRRC57, ARL3, TTLL12, ITPR3, GLS, PSMB5, GNAI3, TTN, CRLF3, TAB1, DPP9, EPRS1, BKGD, SUMO3, SEC23A, PHB2, RTN2, EIF3H, MTHFD1, LDHB, GRIPAP1, TSPAN33, SSR3, HNRNPK, HEBP1, TRIM21, RAB21, ARL1, RAB30, MFSD2B, PIP4K2A, STIP1, GSS, SLC9A9, DAG1, TSG101, TSNAX, VIL1, TMX3, FES, TRIM25, SQOR, YWHAG, APOA2, C1orf198, ADISSP, DYNC1LI1, CAMK1, CHMP4B, SEPTIN9, EML3, TUBA1C, XPO1, DCTN4, PLPBP, PSMD13, ABLIM3, PGK1, PSMD10, PLCB2, MPI, RAB35, TAOK1, COPB1, GPX1, AK3, ERAP1, SEC24C, SRI, HRG, CSNK2A2, IKBKG, MTMR12, PSAP, ETF1, TMEM109, PPME1, MDH2, GLA, CDC37, PPP3CA, CPT2, NLRX1, PRPS2, STK26, ITIH2, CPPED1, RAP2B, MYL9, RAP1GAP2, GSK3B, CCDC9B, ALDH9A1, CBR1, IPO5, RGCC, RGS19, APOC1, CD109, NACA, NDUFS2, ICAM2, PIP4P2, CALCOCO1, PRKCA, PDIA6, IFI35, PF4, COX5A, CFH, EPS15, PTGES3, APMAP, MANF, GNAQ, TPM1, PSMA2, TST, UGGT1, HTT, RGS18, NPLOC4, PDCD10, GUCY1A1, PTPA, ACTN4, SRPRB, GLRX3, COPS7A, DTX3L, TXNRD1, TACC1, PCLO, FN3K, LRRC8D, CNP, ATP6V1H, KSR1, GSR, PRKCQ, FKBP5, YOD1, GRAP2, CSRP1, STXBP1, EEF1G, GALNT2, CCT3, ACSL4, LDLRAP1, PPIL3, EEF1D, GOT2, TMSB4X, TRAP1, GRK6, DCTN2, PGAM1, ILK, DERA, ME1, HPCAL1, EPB42, WASF1, CARS1, C9, COPS3, PFAS, CYCS, TUBA4A, CYB5R3, OTUD6B, PPP1CB, YARS1, PYM1, EPB41L3, MPRIP, PPP1R12A, CD59, PNP, LAP3, ACSS1, RTCB, ACADM, PTPN11, ISG15, GNAZ, PNPLA6, GPX7, NMI, SUSD1, RTRAF, PSME1, CALR, CLIC1, MAPRE1, RAB32, TPM4, PSMB8, MAVS, KRT9, FGFR1OP2, EHD1, PRDX3, ARPC1B, C1QC, RASGRP2, CLDN3, NDUFV2, USO1, ITGA2B, ARCN1, NDUFA9, PPP6R1, VAPB, DLD, GSTP1, RAB6A, UFM1, DMTN, ADD2, CASP3, HSP90AB1, ATP5F1C, KIF2A, NDUFB10, TMEM41B, RAB3GAP2, SCAMP1, UGP2, PDLIM5, PLCB3, CPNE2, PFDN6, DNM3, DAZAP1, ESD, IARS2, CYB5B, DDX3X, OXCT1, BLMH, TUBB4B, CARMIL1, STEAP3, OSBPL8, PPA2, STT3A, HINT1, GLG1, PSMD7, PSMC4, DBN1, PTPRA, OTUB1, LRRFIP1, ENO1, TRAPPC3, EXOC3L4, ATXN10, ACP1, PPP2R5E, RHOC, VWA5A, DTYMK, PLEC, UBE3C, HSPA5, INPP5D, PIN1, SLC4A1, NDUFV1, SPARC, RRBP1, RIPK1, AP1B1, DSTN, ARHGAP45, TMX1, IRAG2, LTF, VDAC3, CAP1, PNKD, SPCS3, RIGI, NDUFS6, CAPNS1, PYGB, APOH, MBP, RAB14, CUTA, PRPS1, GPX4, ARPC2, CLIP1, SLC27A4, ALDH1A1, DPP3, TJP2, WDFY1, AKR1A1, BANK1, EIF3F, ARL6IP5, MIF, MYH14, ASAH1, ACAP2, RPN1, NIT2, PSMB1, PRKCB, ATP5PB, EIF4H, ANO6, HSPD1, NAPG, PGP, EBP, ABCC1, IDH3A, LTBP1, MACF1, PGLS, TSTD1, TMEM43, ASL, ECH1, PGAM5, PLIN3, C1R, SAMD14, VEGFC, FGD4, RELA, ACTR2, TFCP2, PIP4K2B, NRGN, ABHD16A, ESAM, PRDX4, RAB2A, PLEKHF2, TSPAN15, SNX9, EIF5B, EGF, LMAN2, HPX, PACSIN2, PSMD12, NDUFA5, WDR37, GLTP, PRDX2, ATE1, HUWE1, TAGLN2, FAH, C4BPA, MAPKAPK2, SNX17, ALDOA, UQCRQ, RAB18, SNTB1, CCT5, ATP5PO, ATP2C1, ATP6V1C1, PITHD1, FABP5, APOE, SAR1A, MOB2, PPP6C, ANKRD28, ABCC4, SDHB, SH3BGRL3, EIF2A, DOCK11, LRRC32, OXSR1, PCMT1, PREB, HEXB, PTMA, PSMC2, UBAP2L, YWHAE, TM9SF2, EIF4A1, ITGA5, SEPTIN6, EIF2S1, DYNC1H1, ORM1, STRAP, GP5, POTEJ, PRKAR2A, DDX6, CAT, LHFPL2, CRYZ, ARMCX3, TRIM58, FLNA, CEP170, AFAP1, GNAS, TMOD3, HBA1, PLP2, XPO7, STAT1, FAM120A, SLAIN2, SCYL2, ATP5MG, IST1, ACTR1B, ARPP19, CD40LG, EIF4E, EIF3I, RAB3GAP1, INPP4B, IDE, ELOC, CAPZA1, ABHD10, STX7, RALA, CHP1, RHOF, CLDN5, HSPB1, EFNB1, STAMBP, PTPRJ, GAPDH, NUMB, PPP1CC, ARRB1, HERC4, DOK2, CALU, ARAP1, RPS28, LAMTOR4, STK10, TIMP1, DBNL, ATIC, GP1BA, ACOT8, PEBP1, ETFA, PDCD5, CAND1, PPM1B, NCKAP1L, PFDN1, EXOC3, ETFB, GOT1, WNK1, CLTA, SOD2, HDHD2, EIF3B, ERGIC1, COPS4, RGS10, TNIK, PAIP1, WAS, GDI1, SUCLG1, BCL2L1, FYN, P4HB, DPYD, PLG, CD226, RTN4, KTN1, UBE2D3, ACADSB, STRN4, RAN, PRKAR2B, HADH, PACS1, CACYBP, LPA, VCP, TUBB8, PDCD6IP, PLXNB2, IPO7, ROCK1, ARHGDIA, TANGO2, GC, COPB2, ABTB3, ATP6V0A1, AK2, RAP1A, TKT, NT5C3A, NCKAP1, JCHAIN, UQCRC1, SDHA, RUVBL1, PGD, PTDSS1, PAFAH1B2, LYZ, HCLS1, PSMA5, CLTC, ACO1, TPP1, VPS45, A2M, MYCT1, PPP2CB, MTCH2, TBXAS1, SNX3, RAP1GDS1, FKBP1A, GMFG, NDUFS1, RAB2B, FHL2, NIPSNAP3A, TXN, PCCB, EHD3, TF, CDC42BPB, FKBP3, ACOX1, F13A1, CCT7, MGLL, EHD4, PSMA7, CSK, TESC, RPS6KA3, PAWR, SERPINB6, FLOT1, RASA1, USP24, DHRS7, EFHD2, USP9X, MFF, GP9, RASA3, PTPN1, COPS7B, CTSC, RANBP1, FH, PDCD6, GOLGA2, BAG6, WBP2, NGLY1, ATP2A3, MCTS1, HGS, HAGH, ARL8A, NDUFA10, DCTD, SLC2A1, FGA, EIF3E, CHORDC1, VIM, UBA1, SERPINE2, PRKG1, TBC1D23, UBE2V1, TAOK3, CTTN, PRDX5, TAPBP, AP2A2, CA1, HINT3, SLC35E1, MAP4, PPP1R7, ARMC6, BRK1, RNASET2, ANXA5, GPI, CRAT, CCN2, KIF13B, ORM2, LRBA, CAPN1, C1orf116, DIAPH1, MIX23, AIFM1, CYC1, CUL2, CCDC6, EIF2S2, SEC62, AP1M1, PPIB, COMT, NUDC, PKHD1L1, TTR, TIMM50, DAD1, HSP90AA1, MYADM, AGK, GNA13, L3HYPDH, HSPA8, RIPOR3, BTK, ARL8B, GNG5, YWHAZ, GNB1, ABCB6, SEPTIN11, VCL, USP47, SLFN14, AKAP19, CLU, CXCR4, HLA-A, SRGN, KARS1, GNG10, ABCD1, ABHD11, EIF4B, ATP5MF, SLC25A5, FIBP, TOLLIP, IPO9, GCSAML, KNG1, ZZEF1, HBD, DDOST, WDR44, DOK3, NSFL1C, NEXN, RIC8A, VAMP8, DYRK1A, TGFB1I1, PSMD1, TPT1, ANXA11, CAPZB, HINT2, GAK, H4C1, SIRT2, HSD17B10, GLRX, PSMD2, KRT2, ANKMY2, CMTM6, GTPBP1, CAPN2, SMS, MESD, VPS28, AIP, KIF5B, ST3GAL6, CLIP2, AIDA, DDI2, PAPSS2, STRN, PGRMC1, PLCG2, APOA4, LAMC1, GIT1, JAGN1, COPS6, PAICS, CFL1, ABI1, ARR3, EIF4A2, AHSA1, APRT, SEC24B, RAB13, GBE1, TMEM63A, SLC25A3, DDB1, NME1, EIF3G, PDHB, ACOT7, C7orf25, ATP1A1, STAM, TUBA1B, AHNAK2, TRPC6, LYN, GNB4, EIF2B1, DLGAP4, COX7A2, DDX1, PECAM1, WASF2, LAMTOR1, STON2, NCKIPSD, LDHA, CD69, CALD1, STX12, GAS2L1, ARHGAP10, CNST, RAB5B, VAV1, TMSB10, SEC23IP, STMN1, SFXN3, ACTG1, CUL4A, BID, STK4, WARS1, ARF1, MYO1C, HK1, GRK2, GNAI2, LCP1, SLC25A11, ITPR1, ACLY, AARS1, CD47, ADPRH, SELP, CTPS1, DCTN6, CAVIN2, NIBAN1, PEAR1, CLINT1, PPP1R3D, ZC3HAV1, NEDD8, CPNE3, NAP1L1, HSD17B11, VPS13C, ELOVL7, HDAC6, IVD, CAMK2D, RABEP1, PPP1R14A, ERP29, PSMF1, GSTK1, TSPAN9, TBCA, PTPN12, IRAK4, ANXA3, ADRM1, UFL1, STOML2, ANGPT1, SNX1, HOOK3, CANX, EIF3J, TIPRL, GABARAPL2, PCYT2, IMPDH2, PFDN2, EPHX2, ITIH4, CAPZA2, EEF2, PEX11B, DECR1, PSMC5, MINDY1, PAFAH1B1, ENSA, PLXNA4, CENPF, MYLK, LYPLA1, CTSD, APPL1, SUGT1, EIF3L, PDXDC1, IRAG1, LGALS3BP, CLEC2L, VPS36, MDH1, RAB39A, PRXL2B, PLA2G4A, MAN2A1, OXR1, MAPRE2, EIF3K, UQCRB, ITGA2, HECTD3, FRMD4B, INF2, PEPD, PSMB2, PA2G4, PPP2R2A, STXBP5, RAB8B, CARHSP1, HRNR, BSG, NUDT5, PARP9, TLN1, TMBIM1, DOCK10, GDI2, LMNA, SMIM1, ACBD3, NRDC, QSOX1, RAB1B, ALOX12, UNC45A, STX11, MAT2B, PRDX6, PIP5K1C, ADAM10, LXN, CPNE1, CTDSPL, ATP5F1B, RSU1, SHMT1, CERS2, TPI1, PPBP, ARHGEF2, PSMD14, ARPC3, NMT1, AP3M1, SPTAN1, RAB38, SNAP29, JAK2, IKBKB, STIM1, VWF, LYPLAL1, PIK3CB, ATP6V1G1, TGFB1, IGF2BP2, KCMF1, C19orf33, RUVBL2, FHL3, LRRC59, PIK3R6, PLEK, RAB1A, TBC1D10B, PRKCSH, PARK7, PSMA1, RAB4B, MAP2K2, ACAT2, BRCC3, SORD, PTPRC, RAB7A, TXNDC17, TPP2, CTSW, FSTL1, NDUFA13, GANAB, GMPR, TPD52L2, PDIA5, VPS26B, NUCB1, ATOX1, RGS6, AGPS, CDC50A, ELOB, CYB5R1, AK1, TTC9C, PSMD11, APOB, M6PR, SEC22B, TAP2, SPTA1, CLTB, RAC2, AP1G1, PTBP1, TGOLN2, PPID, PRUNE1, ARHGAP6, BPNT1, HDGF, CPT1A, ATL3, SEPTIN5, BZW1, MAP4K2, DYNC2H1, ZMPSTE24, ARF5, SOD1, SEC31A, PMVK, VDAC2, PSMB6, EXOC2, RAB37, COPE, ANXA4, GNAI1, GMPPB, GNG11, TBC1D13, ADD3, RPN2, MOB4, LAMTOR2, HADHB, MAPK14, DHRS4, PRG2, TXNDC5, EXOC4, PTRHD1, PSMA6, ITGB3, RELCH, MVD, MAP2K3, UBE2M, SCAMP2, CDS2, CSE1L, PIK3R1, SMAP1, PPM1F, CCDC47, PPP6R3, EPS15L1, USP15, ASAP1, ADD1, PSMC3, EIF4G3, RTN3, PDK1, DCTN3, ERLIN1, VPS25, ECHS1, GUCY1B1, ITPR2, SERPINF1, PF4V1, CORO1C, APOC3, SDF2L1, VPS35, RPSA, OSTF1, PSMA3, ARHGAP17, F2, EFEMP1, SLC25A20, GET3, ATP8A1, COXFA4, CLEC11A, MMGT1, SEPTIN7, SMTN, GLO1, PGM1, GSTM3, PYGL, SNX6, AKT2, DNAJC3, CNDP2, SND1, PSMD3, RIN3, PRDX1, PPIF, UBE2J1, DNM2, ATP5F1D, B2M, EIF3D, LIMA1, PITPNM2, EIF4G1, RO60, CUL3, AP3B1, MYDGF, DAB2, TMED4, ATL1, MPST, FKBP2, SKP1, DIABLO, JAM3, CCT2, SPP2, IDH3G, PSMB10, ASAP2, SLC25A6, S100A8, GLRX5, RNH1, DOK1, PPP2R5A, LPCAT3, SPECC1, ARFGEF1, WIPF1, COX4I1, KRT10, APOC2, PPA1, HSD17B12, TNS1, UBA6, USP5, VPS4B, PTPN7, AP2M1, RUFY1, NAPA, PPCS, MTPN, CFB, NEK9, ARHGEF7, PURA, BROX, PITPNB, MYCBP, SLC44A2, TMEM40, RDX, DPM3, COTL1, AKR7A2, KPNB1, ITGAV, STXBP3, RIMOC1, RAP1B, ACSL5, FHOD1, NARS1, TBC1D15, ATP5MK, PSMD9, SFXN1, NDUFB9, GUK1, ATP5PF, HTATIP2, JAK3, APOA1, TUBA8, DAAM1, TMED8, RRAS, TM9SF3, RALB, NIT1, DNM1L, ARPC4, OPTN, TMEM87B, MOGS, TSPAN14, CNN2, LTA4H, FUT8, F8A1, PLS3, ARF4, SNX12, FERMT3, NNT, C1QB, PROS1, CRYL1, FLOT2, IMPA1, NHERF1, AIMP2, SRC, FDPS, SYAP1, PABPC1, TMEM33, UFC1, SERPINA3, PTPN6, COX6A1, THBS1, SYTL4, CRBN, APEH, P2RX1, PSMB3, ACTN1, GYG1, ESYT2, ITGA6, PRKACA, GOSR1, TIMP3, ACTR10, UROD, DENND3, SBDS, CHKB, AP3S1, ELMO1, DENR, PSMB7, UBR4, INPP5B, ANXA7, ARHGDIB, ADH5, RAB4A, COPS5, AP2B1, STT3B, KLC1, TRAFD1, TMED10, GLOD4, NANS, DOCK8, NID2, LSS, LRRC47, PKM, PRKCD, ABHD14B, COPA, UCHL3, RTCA, TUBB, GIPC3, ALDH4A1, BOLA2, ITGB1, TREML1, SPTB, MAP3K5, RDH11, AIMP1, AGL, IMMT, PPP1R9B, TTYH3, HMGCL, NDUFA8, MLEC, CIRBP, ABCE1, MVP, ESYT1, SCAMP3, PTPN18, DDX19B, PAK2, PDGFB, RARS1, LZIC, G6PD, SNAP23, ACTR1A, CRACD, PREP, GRHPR, CHMP4A, C1QA, RABGGTA, TXNL1, FARSB, DAPP1, CCT4, TSPAN32, OGDH, FCER1G, STRN3, DUSP3, SEC13, UFD1, ACADVL, UQCRC2, SERPINA1, APOOL, SIAE, YKT6, SLC9A1, ASPM, STK24, ACAP1, GSDMD, CD36, FIS1, PRKAG1, MAPKAPK3, COPS8, RCHY1, FHIP2A, NCK2, SPCS2, LANCL1, PGM2L1, UBR1, CCT6A, DPYSL2, PPP5C, SSR4, PIK3CG, PRKAA1, OLA1, HIBCH, HACD3, GAPVD1, NAPRT, TWF2, MT-ATP8, ABHD4, HSD17B4, YES1, FAF2, VAMP7, TAP1, RP2, C1QBP, CA13, ERBIN, SEMA4D, MTM1, RAB5C, NPEPPS, FAM162A, ENO2, SH3BGRL2, HLA-E, CNPY2, GPS1, AHSG, ALDOC, YWHAH, PSMD5, CD2AP, LAMTOR3, CD9, AGFG1, NAXE, SERPING1, MFN2, PICALM, NFKB1, SH3GLB2, PPP1R12C, CYRIB, FNBP1L, GP1BB, SACM1L, SGTA, UBE2K, C2CD5, RPLP2, ARHGAP18, TUBA1A, BLVRA, STAM2, RBPMS2, SNX2, HSPA9, ATP2A2, TUBB1, HSP90B1, LIMS1, CAB39, ZYX, SCP2, LAMTOR5, KIAA0513, VPS29, ROCK2, MSN, PSMA4, CRK, ARPC5L, EEF1B2, SCRN3, ATP6V0D1, PSMC6, MUC5B, ARPC5, OAS2, CYFIP1, MINK1, SYNCRIP, STX4, MTHFR, LGALS1, MCU, USP14, SFN, GSPT1, CISD2, CALHM5, SMAP2, CASP6, IDH1, OSBP, WDR1, ALDH16A1, OPA1, CORO1B, ARMC8, EIF5, PDHA1, SERPINB1, CRELD2, CD151, ARHGAP4, IQGAP2, CMIP, CA2, VTA1, PDAP1, ECE1, TTC27, GGH, BCAP31, ALB, CELF2, TKFC, UBE2F, CRYZL1, VARS1, TSN, PRKACB, ENDOD1, C8A, RPIA, STRIP2, ABRACL, LRRFIP2, RBM38, GMPPA, SCARF1, MT-CO3, SCFD1, LETM1, PFN1, AP3D1, ISOC1, AAMDC, HPRT1, GART, HP, DCUN1D1, ALAD, COPG1, PPP2R1A, LAT, DPM1, COASY, SLMAP, RPS12, PLXDC2, COPG2, HSPE1, EPB41, COPS2, PCBP1, PEF1, DNAJB11, CD5L, SCRN1, PHB1, NQO2, NCLN, TOM1L2, CAST, RHEB, XPNPEP1, DCTN1, ATP5PD, PSMD8, ATP1B3, VASP, GSN, GYS1, CKAP5, NAP1L4, NENF, CHCHD3, BET1, FHL1, SYK, NUDT2, ACAD9, INPPL1, CDKN2D, HLA-B, ACOT9, MTAP, ITPA, HNRNPF, TTC1, SKAP2, UBA5, GLB1, RHOA, KPNA1, XYLT2, AMPD2, COX5B, KRT1, DPY19L1, ETHE1, FGD3, PBDC1, VAPA, CTSA, EXOC1, GCLM, ERP44, PPM1A, EEA1, GSTO1, TCP1, BLVRB, EML2, UBA3, AHCY, PRPSAP2, P3H1, TC2N, A1BG, PDLIM7, MAGED2, TMED7, MPP1, LRPPRC, HARS1, EIF3A, CLEC1B, TMT1A, PCYOX1L, PRKAR1A, REEP5, UACA, DNAJB2, SERPINE1, RENBP, SLC25A1, CMPK2, DOCK5, PSME2, SNX4, MIF4GD, MYO18A, YWHAQ, LGALSL, SLC44A1, RAD23B, CP, EIF6, FCGR2A, QDPR, DNAJA2, TSC22D4, TUFM, GORASP2, ACTR3, S100A9, PTK2B, ARPC1A, AKR1B1, NBEAL2, RHOG, PGM2, FYB1, GPD2, CORO1A, FKBP15, FGB, NDUFB7, HPSE, GALK1, CAD, SERPINH1, DHX29, ITPKB, ECM1, BIN2, ARL6IP1, NID1, PPP3R1, ARF6, LPP, PSMD4, AGPAT1, HABP2, APPL2, TPM2, MAOB, VPS13A, TBC1D5, RPE, ABRAXAS2, ATG3, GYPA, NDUFS3, GNB2, ANKS1A, NSF, SPAG9, ATP6V1A, SNX5, F11R, ATP5ME, CNPY3, HBB, NADSYN1, FGG, CMTM5, C3, CRKL, HSPH1, PROSER2, PFKL, TOR4A, FLII, MRI1, VDAC1, SCCPDH, ATG5, EIF4G2, TALDO1, LGMN, MTDH, HLA-C, SHMT2, ATP6V1F, MYH9, PCNP, FN1, AFG3L2, UTRN, FAM114A2, KPNA4, PSMD6, SH3GLB1, TXNDC12, PPP1R3E, STK38, UBASH3B, HSPA4, SERPINB9, TARS1, NIPSNAP2, CCS, TMED2, PON1, SERPINC1, PEA15, DYNLL2, LCP2, IDH3B, RAB11FIP3, GOLPH3, VSIR, FASN, PDIA3, NDUFB4, GP6, ASMTL, MAPK1, INPP5A, DARS2, PTTG1IP, PFKP, PDE3A, ARFGAP2, TFG, LMAN1, UNC13D, GMPR2, DLST, HYOU1, TAOK2, PSMB9, MYO5A, PPP1CA, PHPT1, SKIC3, STAT5B, PRTFDC1, RAB6B, PCSK6, PGRMC2, KPNA3, APP, TNPO1, CDC42, ZC3HAV1L, VPS4A, CCT8, HDLBP, RAB10, GNB5, EML4, SPTBN1, PKN1, ACO2, BCAP29, DDAH2, RTN1, METAP1, CUL5, CDV3, MAP1S, PITRM1, TFAM, TRAF6, OAS3, SH3BGRL, AP2A1, GRN, LIMD1, MYL6, ATP5F1A, RARRES2, HADHA, LARS1, STOM, TDRP, SLK, FAM177A1, MICAL1, TRIP10, RAB27B, SNCA, LAMP1, GSTM2, GRB2, PLEKHO2, PTGR1, COPZ1, F5, CTPS2, NHLRC2, PARD3, LANCL2, ANK1, VTN, UBE2L3, PTK2, CIAPIN1, DYNLL1, EMD, TOR1AIP2, GTPBP2, EXOC5, PSMB4, LY6G6F, PSMC1, ADCY6, YWHAB, TPST2, ATP6V1B2, ABLIM1, PDIA4, F2RL3, GGCT, PPIA, SH3GL1, UBA7, MMRN1, MAP1A, VPS16, MAGT1, ACAT1, WDR13, TOMM70, COX6B1, TPD52, CCL5, ACOT13, PLAA, HEBP2, DARS1, PDLIM1, DPP7, CD84, EEF1E1, SLA2, PURB, ACAA1, ZNF185, PARVB, CMPK1, NRBP1, NUDT3, PTGS1, SUMO2, PDE5A, CYBC1, RAB22A, ARHGEF1, RABGAP1, ADSL, DCXR, CZIB, TYMP, DTD1, UBE2H, DBI, GPSM3, S100A4, HSDL1, DNM1, STAT3, MTSS1, UPF1, STXBP2, NUCB2, TMED9, TEX264, FCN3, SUCLA2, UQCRH, ME2, SORT1, CS, LASP1, KALRN, BICD2, VPS33B, CSNK2B, CLIC4, RAB8A, TPM3, TBCB, GMFB, NAE1, EPX, PDK3, APOBEC3C, PAAF1, UBE2O, UMPS, AHCYL2, EMILIN1, PPP1R18, ACYP1, IDH2, ARHGAP1, ACTB, PSTPIP2, ITGB5
Column: BLOODA_ADV-2023-012018-mmc2.xlsx-LFQ_Quantified-Gene_names; BLOODA_ADV-2023-012018-mmc2.xlsx-Filtered-Gene_names

Paper: PMC11112606
